Gene lists read by software from the paper's tables and supplementary files (Rummagene). Names were converted to human gene symbols, whatever the organism studied; row order is not kept.

Genes (13): GALNTL6, RBFOX1, RAD18, STX18, COL11A1, PTPRD, E2F3, ARHGAP21, ALPI, NXPH1, FBXO36, ATXN1, KIF15
Column: v1.xml-Table_2-Unnamed_12

Paper: PMC3406733
